Paper: PMC10363146 (part 12 of 27)
Source: Rummagene, which extracts columns of genes from supplementary tables. Genes are given as human symbols even where the study used another organism, and not in the table's order.

Column: 41598_2023_38681_MOESM1_ESM.pdf-398-ZEB1
Caption: statistically significant increase of Myc in normal compared to tumour tissue (Supplementary file, Fig. **S1**)  Supplementary Information
Genes (23): ATP12A BDKRB2 COL25A1 DEFB103B GARIN3 ING2 JUN KRTAP12-1 KRTAP5-1 LONP1 MB21D2 MSANTD3 MTCL3 OR13D1 PCDHA4 RAG2 RARB RND3 RNF122 SEMA3E SLC28A2 SLC35G1 TTC28

Column: 41598_2023_38681_MOESM1_ESM.pdf-398-SNX10
Caption: statistically significant increase of Myc in normal compared to tumour tissue (Supplementary file, Fig. **S1**)  Supplementary Information
Genes (19): ADM AP4S1 B3GNT5 CLSTN2 CPLANE1 DNAJC5G GZF1 HMBOX1 IMPDH2 MAP1B OR10K2 OR10T2 PIK3C2G PIR PROS1 RNF180 SERPINE3 THOC5 TP53BP2

Column: 41598_2023_38681_MOESM1_ESM.pdf-398-CCDC79
Caption: statistically significant increase of Myc in normal compared to tumour tissue (Supplementary file, Fig. **S1**)  Supplementary Information
Genes (24): ART5 BCL6 BMP2K CDV3 CEP170 DNMT3B EXOSC10 GABPB2 HTR1F IFTAP KLF6 LIPI MEP1B OR4F5 PGD PSMB2 PTP4A1 RFX6 RNF150 SEMA3B SLC22A25 SOCS3 SPATS1 VSTM1

Column: 41598_2023_38681_MOESM1_ESM.pdf-398-EDEM1
Caption: statistically significant increase of Myc in normal compared to tumour tissue (Supplementary file, Fig. **S1**)  Supplementary Information
Genes (22): ANKRD26 ANXA8L1 ARHGAP28 DCDC1 H2AC16 HIF1A KIAA1328 LOXL2 MPZL1 MSL1 NRAP NSUN3 OR2AE1 OR51B6 PIP4K2A PSMD7 SEC14L4 SLC60A2 SPSB1 SYCP1 TGFBI UBC

Column: 41598_2023_38681_MOESM1_ESM.pdf-398-CXorf23
Caption: statistically significant increase of Myc in normal compared to tumour tissue (Supplementary file, Fig. **S1**)  Supplementary Information
Genes (21): ARHGEF3 AWAT1 C2CD4A DCUN1D3 GAL HTR1B KRT33B LARS1 LDHAL6B LIF NFIL3 NLN ODAPH PCDHGA9 PSG2 RNF10 RNF112 TACR3 TAS2R13 TRIP13 TTPA

Column: 41598_2023_38681_MOESM1_ESM.pdf-399-SLC4A1
Caption: statistically significant increase of Myc in normal compared to tumour tissue (Supplementary file, Fig. **S1**)  Supplementary Information
Genes (21): AGO3 CHD1L COQ2 CSH2 CSRNP1 FHOD3 FSTL1 GABRB2 HBG2 IER3 KIF4B LYSET NME6 NXNL1 PVR RASEF SRP54 STBD1 SULT4A1 TUBB2A ZNF382

Column: 41598_2023_38681_MOESM1_ESM.pdf-399-GATA6
Caption: statistically significant increase of Myc in normal compared to tumour tissue (Supplementary file, Fig. **S1**)  Supplementary Information
Genes (22): ATF3 C10orf90 C14orf119 EXD1 GNA13 GYS2 HACD1 KLHL12 KRTAP5-11 LRRC36 OXSM P3H1 PGBD5 PGCKA1 PSG8 RNF19B SLC38A8 SPTLC3 SSR3 SYT16 TMEM260 ZNF449

Column: 41598_2023_38681_MOESM1_ESM.pdf-399-IL8
Caption: statistically significant increase of Myc in normal compared to tumour tissue (Supplementary file, Fig. **S1**)  Supplementary Information
Genes (23): AKAP6 ANKRD36 ARL4D CCSER2 EPG5 FBXO48 GRIN2B HMOX1 NAV1 NEUROD1 OR1K1 OR52H1 PDZD8 PRDX1 PSEN1 RBBP8 SAV1 SEC22B SPATA1 STPG4 TRMT10C VWA5A WARS2

Column: 41598_2023_38681_MOESM1_ESM.pdf-399-LOC729603
Caption: statistically significant increase of Myc in normal compared to tumour tissue (Supplementary file, Fig. **S1**)  Supplementary Information
Genes (25): CCDC54 CXCL2 DESI1 DOCK3 EEF1G EIF2B3 GBA1 HBB IL13RA2 LMOD2 MAP1LC3C MSH4 MYOF NEIL3 NEU3 NMNAT3 OPN3 POLR3G PTPDC1 SET SLC2A12 TAF13 TSGA13 WDR19 ZNF808

Column: 41598_2023_38681_MOESM1_ESM.pdf-399-PHF21B
Caption: statistically significant increase of Myc in normal compared to tumour tissue (Supplementary file, Fig. **S1**)  Supplementary Information
Genes (22): CMSS1 DHX32 DPP3 EXOG FEM1C FOXI1 GAA KLHL10 LGALS8 LHFPL4 LOX MAP3K13 MMP17 NRDC OLIG3 PLEKHG3 RTRAF SEC23A SLC39A2 TAF12 TEX2 WDR88

Column: 41598_2023_38681_MOESM1_ESM.pdf-399-HIST1H2AK
Caption: statistically significant increase of Myc in normal compared to tumour tissue (Supplementary file, Fig. **S1**)  Supplementary Information
Genes (21): BLTP2 CDH19 CNN3 DEPDC5 ERC2 GON4L IFFO2 MANBA MAP3K9 METTL13 NAV3 NBPF9 OSBPL11 OXNAD1 PCNX4 PELO PNRC1 PP2D1 RNF214 TAAR5 ZNF326

Column: 41598_2023_38681_MOESM1_ESM.pdf-399-C3
Caption: statistically significant increase of Myc in normal compared to tumour tissue (Supplementary file, Fig. **S1**)  Supplementary Information
Genes (22): ATRNL1 CCDC149 CREG2 DBI DHDDS DMRTC1 DNM3 GDAP1 GLB1L3 HTR1A INHBE MGST1 MRGPRE NDUFS2 PRICKLE2 RNPEP SIAH1 SLC25A52 SLC39A7 TAS2R30 UTP6 ZNF418

Column: 41598_2023_38681_MOESM1_ESM.pdf-399-MAP7D3
Caption: statistically significant increase of Myc in normal compared to tumour tissue (Supplementary file, Fig. **S1**)  Supplementary Information
Genes (20): ADORA1 CCDC169 CEP152 COX15 DNASE1 EXTL1 H6PD KRABD2 MAPK8 NGDN PCBD1 PLCD4 SLC26A5 SMAD2 SMARCD3 TNFSF18 TRIB1 TSC1 XPR1 ZNF70

Column: 41598_2023_38681_MOESM1_ESM.pdf-399-AXIN2
Caption: statistically significant increase of Myc in normal compared to tumour tissue (Supplementary file, Fig. **S1**)  Supplementary Information
Genes (20): ACTR10 ADK C10orf62 DRICH1 IPO4 LMAN1L MMP14 MRPS25 MYO1B NDUFAF4 NRP1 OR5B21 RASAL2 RNF217 RNPC3 RTN3 SLC2A3 STT3A ZNF208 ZNF611

Column: 41598_2023_38681_MOESM1_ESM.pdf-399-FBXL20
Caption: statistically significant increase of Myc in normal compared to tumour tissue (Supplementary file, Fig. **S1**)  Supplementary Information
Genes (26): ANKUB1 BHLHE40 BPNT1 C5orf47 CCDC83 CTH GNG5 IQCB1 LAMA4 ME1 MID1 NUBPL OSMR POU2F3 RAB31 RDH8 SMS SPAG9 TIMM8A TRDMT1 TSPYL6 TUBB VWA2 WDR41 ZBTB37 ZSCAN20

Column: 41598_2023_38681_MOESM1_ESM.pdf-400-AMTN
Caption: statistically significant increase of Myc in normal compared to tumour tissue (Supplementary file, Fig. **S1**)  Supplementary Information
Genes (23): ADAM22 ATXN7 BLTP3A CACUL1 EBNA1BP2 FERMT2 H4C13 HNRNPA2B1 HNRNPH3 MALT1 NDUFB5 NEUROG3 NTAN1 OBP2A OR13F1 PABPC4 PCDHA1 PPP2R5E RSRC2 SNW1 TSC22D2 UBA3 WDR6

Column: 41598_2023_38681_MOESM1_ESM.pdf-400-LRRIQ3
Caption: statistically significant increase of Myc in normal compared to tumour tissue (Supplementary file, Fig. **S1**)  Supplementary Information
Genes (24): ABCG4 ABHD18 CARF CFL2 CHRFAM7A CPD CSNK2A1 CTSA FBXO25 FBXW7 GHITM ISX MRPL45 NIN NPEPPS OTUD6A PTCD2 RNF151 SERTM1 STRN3 SYT14 TAS2R19 TRMT11 UCK2

Column: 41598_2023_38681_MOESM1_ESM.pdf-400-ETFDH
Caption: statistically significant increase of Myc in normal compared to tumour tissue (Supplementary file, Fig. **S1**)  Supplementary Information
Genes (24): ADH4 ASB18 AVEN BET1 C6orf120 CLASP2 CYP26B1 EIF2AK3 FHIP1B FTH1 HACL1 HDX ITSN1 MRAS NRBF2 PTPN20 RAB9A RPL36A S100B TMEM100 ZFAND5 ZIC3 ZNF625 ZNF717

Column: 41598_2023_38681_MOESM1_ESM.pdf-400-CXCL1
Caption: statistically significant increase of Myc in normal compared to tumour tissue (Supplementary file, Fig. **S1**)  Supplementary Information
Genes (26): AATF AIFM3 AKIRIN2 ATP6V1G3 CGB8 CWC27 DLX6 EAF1 FGF23 GPR137B HBA2 MIDEAS MLH1 MUC13 NCOA7 NPFFR2 NR2C2 PFN2 PNRC2 PSG6 RBSN TBC1D23 TRIM38 ZMYM4 ZNF704 ZNF713

Column: 41598_2023_38681_MOESM1_ESM.pdf-400-EID2B
Caption: statistically significant increase of Myc in normal compared to tumour tissue (Supplementary file, Fig. **S1**)  Supplementary Information
Genes (25): C17orf58 CTTNBP2NL DDIT4 DNAJB4 DORIP1 EIF4E ENAH FCHSD2 GPI HINT3 IFIT1B IFNB1 LRRC59 MAPT PRDM7 RAB9B RASA1 SLC25A40 SLC2A1 SPMIP9 TEFM VAMP3 WFDC8 ZBTB21 ZNF563

Column: 41598_2023_38681_MOESM1_ESM.pdf-400-LONRF1
Caption: statistically significant increase of Myc in normal compared to tumour tissue (Supplementary file, Fig. **S1**)  Supplementary Information
Genes (22): ADSL ATG14 BRD7 CCL2 CCNL1 DEFB109B EIF3L EVX2 F2RL2 GPATCH2L HEXB INVS NHLRC2 OR13C2 RALYL RSPO4 SLC2A14 TBC1D1 TRAF6 ULK4 WLS YME1L1

Column: 41598_2023_38681_MOESM1_ESM.pdf-400-RAD23B
Caption: statistically significant increase of Myc in normal compared to tumour tissue (Supplementary file, Fig. **S1**)  Supplementary Information
Genes (23): ABCC5 ABCF1 ABHD4 AHCYL1 BACE2 BTBD8 CDO1 FEV GBE1 HDIP1 HOXA9 IL4 KIR3DL3 LETM2 LTA4H MYRF NEXN PNPLA5 RNF212 RRAGD TIPARP ZNF555 ZNF577

Column: 41598_2023_38681_MOESM1_ESM.pdf-400-NKX2-2
Caption: statistically significant increase of Myc in normal compared to tumour tissue (Supplementary file, Fig. **S1**)  Supplementary Information
Genes (26): ALKBH1 CALR3 CLIC6 DEFB1 DNAH1 DUSP14 DUSP18 EIF4A2 EPPIN FER1L5 FKBP7 GPR101 HEATR5A JAKMIP3 KLHL24 KRTAP1-3 LIX1L MRPS16 MTR PRDM13 PTEN RPP14 SEC23B SPCS1 UTP3 ZNF248

Column: 41598_2023_38681_MOESM1_ESM.pdf-400-SLC25A20
Caption: statistically significant increase of Myc in normal compared to tumour tissue (Supplementary file, Fig. **S1**)  Supplementary Information
Genes (20): AAK1 FOXG1 GAB2 GASK1A LCOR MINDY3 NPAS1 OCSTAMP OSGIN2 PCDHA3 PDE4DIP RASSF6 RHOB RWDD3 SLC38A7 SLC9B1 TBC1D7 UBE4B UBXN8 UTP4

Column: 41598_2023_38681_MOESM1_ESM.pdf-400-CACNG2
Caption: statistically significant increase of Myc in normal compared to tumour tissue (Supplementary file, Fig. **S1**)  Supplementary Information
Genes (23): AHSP CYP51A1 DCP1A DEPP1 DGKI ENPP1 FAM20A FLG GALNT16 GCNT3 HAVCR2 KLHL5 LRIT1 METTL22 PPA2 PUDP RUFY3 SEC22C TOX4 TXNRD3 YEATS2 ZNF667 ZSWIM6

Column: 41598_2023_38681_MOESM1_ESM.pdf-401-INADL
Caption: statistically significant increase of Myc in normal compared to tumour tissue (Supplementary file, Fig. **S1**)  Supplementary Information
Genes (26): ACAP2 ALG10 ALG6 CLTC HABP2 IDO2 IGLON5 KRT222 LRP12 MMP7 MRPS22 MUC21 NCBP1 NME1 OR13C4 PGGT1B PHF21A PYGL RTN4IP1 SDHB SLCO5A1 TAF15 TMC5 TMX4 UQCRHL WSB1

Column: 41598_2023_38681_MOESM1_ESM.pdf-401-COL22A1
Caption: statistically significant increase of Myc in normal compared to tumour tissue (Supplementary file, Fig. **S1**)  Supplementary Information
Genes (26): AGO4 CCT3 CDK5R2 CHMP2B CPOX EIF1 ENO1 ERO1A HOXB9 HSPA9 KIFBP MAN2B2 MANF NHLRC3 OR5AU1 RNF19A SATB1 SERPINB7 TAB2 TEC THRAP3 TPM3 TRIM45 TTC14 ZNF135 ZNF433

Column: 41598_2023_38681_MOESM1_ESM.pdf-401-NKIRAS1
Caption: statistically significant increase of Myc in normal compared to tumour tissue (Supplementary file, Fig. **S1**)  Supplementary Information
Genes (23): ARHGAP29 C9orf72 CACNG1 CDC26 CDK11A CLCC1 DNAJC13 KIAA0319L KIR2DS4 KLF7 LRRC40 MYSM1 NDUFAF7 PIK3C3 PSMD2 PTGFRN RCN1 RPL36AL SEC31B TCEAL9 UBQLN3 ZNF354C ZNF442

Column: 41598_2023_38681_MOESM1_ESM.pdf-401-HN1
Caption: statistically significant increase of Myc in normal compared to tumour tissue (Supplementary file, Fig. **S1**)  Supplementary Information
Genes (25): AFAP1 ATXN10 C1QBP CUEDC2 DPH5 DSE FAM221A FUT5 HCN4 KCNA10 KCNIP1 KCNT2 LRP8 MFN1 NDUFV1 PIK3CA SERHL2 STAC2 TAS2R5 TCF25 TFDP2 TPD52L1 TRIM44 UQCRH ZFYVE26

Column: 41598_2023_38681_MOESM1_ESM.pdf-401-DYM
Caption: statistically significant increase of Myc in normal compared to tumour tissue (Supplementary file, Fig. **S1**)  Supplementary Information
Genes (24): ARRDC3 ASXL3 CHCHD4 CSMD2 CYP1A2 HIF1AN HSF2 LRRTM2 ME2 NEFM NTNG2 PI4K2B PSMA3 RALGAPA2 RFT1 RNASE1 RNF128 RPS25 SCARB2 SLC25A5 SLC49A4 SOHLH2 TIMM21 UCHL1

Column: 41598_2023_38681_MOESM1_ESM.pdf-401-LRIG2
Caption: statistically significant increase of Myc in normal compared to tumour tissue (Supplementary file, Fig. **S1**)  Supplementary Information
Genes (23): ADAM17 ADGRL2 ADRB2 BBS7 BCL10 CACNB4 CEMIP2 CPNE2 FABP3 FAM151B GRPEL1 HELB IMPG2 KLHDC4 MRRF MT2A NARS1 PSMA1 RGS2 RIPK2 SV2B TUBB8 YARS1

Column: 41598_2023_38681_MOESM1_ESM.pdf-401-MCHR1
Caption: statistically significant increase of Myc in normal compared to tumour tissue (Supplementary file, Fig. **S1**)  Supplementary Information
Genes (23): ARHGEF38 BLVRB CEP85 DNAH12 DUS2 EIF4A1 FKBP3 GBF1 GK5 IFITM2 KIAA1958 MAFG MMS19 MRPL33 MRPL47 NHLH2 PLAAT1 PNMA3 SERPINE1 SLC25A37 SNX32 SRI XIRP1

Column: 41598_2023_38681_MOESM1_ESM.pdf-401-DLEU2L
Caption: statistically significant increase of Myc in normal compared to tumour tissue (Supplementary file, Fig. **S1**)  Supplementary Information
Genes (25): ANKRD34B CDX2 CLIP1 COPB2 DGKH DNAJB5 FIG4 FOCAD HESX1 HEXA INSM1 LEPROT LRG1 MTOR NBPF10 RBM6 REN RRN3 SAMD8 SLC19A2 SOAT1 STIP1 TANGO6 TUT4 YBX3

Column: 41598_2023_38681_MOESM1_ESM.pdf-401-NR4A3
Caption: statistically significant increase of Myc in normal compared to tumour tissue (Supplementary file, Fig. **S1**)  Supplementary Information
Genes (22): CHEK2 DHRS9 DPAGT1 FCF1 FUBP1 GMFB HDHD5 ISCA2 LAMA1 NAA38 NPPB PCCB PCDHGA3 PPIAL4G RET RRP8 SEC13 SPECC1 STXBP4 VAPA VIPAS39 ZNF25

Column: 41598_2023_38681_MOESM1_ESM.pdf-401-LOH12CR1
Caption: statistically significant increase of Myc in normal compared to tumour tissue (Supplementary file, Fig. **S1**)  Supplementary Information
Genes (25): ACBD3 ANP32B BRAF CASP6 CATSPER4 CCDC102B CLK3 CRX CRYBG3 DCTPP1 DOCK7 DUSP8 EIF4A3 GLB1 HYAL4 MDH1B PCDH11Y PTGR2 PTGR3 RPS4X SERPINF1 SLC25A24 TLR5 UGCG UTS2

Column: 41598_2023_38681_MOESM1_ESM.pdf-402-Unnamed_0
Caption: statistically significant increase of Myc in normal compared to tumour tissue (Supplementary file, Fig. **S1**)  Supplementary Information
Genes (9): CKAP5 FASTKD2 MAD2L1BP NIPA2 PCGF6 PPP2R5D RAN RPL7 SLC35F5

Column: 41598_2023_38681_MOESM1_ESM.pdf-402-KRT74
Caption: statistically significant increase of Myc in normal compared to tumour tissue (Supplementary file, Fig. **S1**)  Supplementary Information
Genes (23): ADAM21 ANKRD36B APEX1 CDC5L CPLANE1 DRC5 FAM219A GDF15 GNMT LRPPRC NRCAM ORC2 RNF2 STAC TMEM161B TRMT5 UNC50 UTP25 WDR11 WFDC6 XPO5 YIPF3 ZEB1

Column: 41598_2023_38681_MOESM1_ESM.pdf-402-EXOC5
Caption: statistically significant increase of Myc in normal compared to tumour tissue (Supplementary file, Fig. **S1**)  Supplementary Information
Genes (24): ARID3C CHUK DARS2 DTD2 EEF1B2 KCNJ8 LDLRAD3 MLLT10 NFYA NIF3L1 OR13D1 PHOSPHO2 PPP1R3B RBM17 SEMA3B SLC25A27 SLC29A1 SLC35B2 ST6GALNAC3 STAM TIMM17A TRUB1 VPS26A ZFP36L1

Column: 41598_2023_38681_MOESM1_ESM.pdf-402-SNX10
Caption: statistically significant increase of Myc in normal compared to tumour tissue (Supplementary file, Fig. **S1**)  Supplementary Information
Genes (22): AFF3 ANO4 BRS3 CD2AP DNAH14 EHBP1 EIF2S3 FGFR2 FXR1 GADD45B GAS2L3 GDPD1 GTF2H3 GZF1 MINPP1 MNAT1 MYLK POLR1B RNF141 SEC11A TOMM20 TRIP13

Column: 41598_2023_38681_MOESM1_ESM.pdf-402-CCDC79
Caption: statistically significant increase of Myc in normal compared to tumour tissue (Supplementary file, Fig. **S1**)  Supplementary Information
Genes (22): AARS2 C20orf141 C2CD4A DENND5A DIAPH3 EEF1AKMT3 EXT1 FMNL2 HAUS6 MAP4K4 MTX2 NAA35 NAMPT NUDT5 PFKFB3 SLC22A15 SNAPC1 SUV39H2 VSTM1 WDR12 XPOT ZC3H8

Column: 41598_2023_38681_MOESM1_ESM.pdf-402-EDEM1
Caption: statistically significant increase of Myc in normal compared to tumour tissue (Supplementary file, Fig. **S1**)  Supplementary Information
Genes (24): AGFG1 ATAD1 CEBPZ CEP78 COL27A1 COPB1 ECD IPO7 JPH1 KIF6 MTERF4 NCKAP1 PDHX PIP5K1A POLH PPM1D PRPF18 PUM3 SLC35G1 SPATA7 TFAM TIMM9 USP49 VDAC2

Column: 41598_2023_38681_MOESM1_ESM.pdf-402-CXorf23
Caption: statistically significant increase of Myc in normal compared to tumour tissue (Supplementary file, Fig. **S1**)  Supplementary Information
Genes (25): ABCB7 ALDH18A1 BTBD3 CDC27 CLIP4 CPS1 DAP3 EIF2S2 FAM163B GCLC GMPS KIN MACIR MMUT OR4F21 PRMT3 PRMT5 PRPS1 STRBP SULT1E1 TJAP1 TUBA4B VTI1A WBP2NL YOD1

Column: 41598_2023_38681_MOESM1_ESM.pdf-402-CSNK2A1P
Caption: statistically significant increase of Myc in normal compared to tumour tissue (Supplementary file, Fig. **S1**)  Supplementary Information
Genes (24): BDNF CASTOR2 CCN1 CXCL3 DDX50 ELOVL5 EPRS1 ERCC3 FBH1 GTF3C3 GTPBP2 HSP90AB1 IARS2 LONRF2 MCMBP MRPL3 MTPAP MYO19 PATL1 PIM1 RAD18 RHEB SDCCAG8 TCP11L1

Column: 41598_2023_38681_MOESM1_ESM.pdf-402-SYT11
Caption: statistically significant increase of Myc in normal compared to tumour tissue (Supplementary file, Fig. **S1**)  Supplementary Information
Genes (25): APPBP2 DDIT3 DENND10 DRAXIN E2F5 EDRF1 EIF4B ENPP4 GAD1 IARS1 IPO9 MAP3K7 MB21D2 MED20 NPM3 PDCD11 PLK2 POLR3A RPE RPL7L1 SHTN1 STX17 TAS2R31 VEGFA ZNF318

Column: 41598_2023_38681_MOESM1_ESM.pdf-402-CCIN
Caption: statistically significant increase of Myc in normal compared to tumour tissue (Supplementary file, Fig. **S1**)  Supplementary Information
Genes (23): C11orf58 COLGALT1 DNAJC10 EXOC6 KPNB1 NMT2 NUCLEOLIN ORC4 OTUD1 PPIF RNF150 RPL26 SLC25A16 SLF2 SMNDC1 SUPV3L1 TAC1 TAF3 TEX10 TMEM185B TTL TUBGCP5 VLDLR

Column: 41598_2023_38681_MOESM1_ESM.pdf-402-CCNH
Caption: statistically significant increase of Myc in normal compared to tumour tissue (Supplementary file, Fig. **S1**)  Supplementary Information
Genes (14): AGBL1 CDC123 CSGALNACT2 GNAI3 GPHN GPN1 HKDC1 KRTAP10-1 MSL1 NPC1 NUAK2 SNX6 ZC3H15 ZNF57

Column: 41598_2023_38681_MOESM1_ESM.pdf-403-BPY2
Caption: statistically significant increase of Myc in normal compared to tumour tissue (Supplementary file, Fig. **S1**)  Supplementary Information
Genes (25): ABCE1 AP3M2 APOBEC2 C10orf88 COL4A3 EBF3 FARSB GRPEL2 HPS3 KCNS3 MRPS10 NOP58 OR2L3 PCSK2 PDE3B PYCR1 SERPINA7 SPHKAP SPIRE1 TAF8 TMSB4Y TRABD2A TRAM1 ZFAND1 ZNF317

Column: 41598_2023_38681_MOESM1_ESM.pdf-403-TAS1R3
Caption: statistically significant increase of Myc in normal compared to tumour tissue (Supplementary file, Fig. **S1**)  Supplementary Information
Genes (24): AMOTL2 BRMS1L CHRNA4 COL9A3 EEF2 ERGIC2 FAM168B FRRS1L GPR162 IWS1 KCNN2 LTAP1 MKX MTHFD2 NOLC1 SEC61A2 SLC25A32 SLC6A17 SOX3 TCEA1 TMEM59L TRAM2 UBE3A UNC13C

Column: 41598_2023_38681_MOESM1_ESM.pdf-403-POLR1C
Caption: statistically significant increase of Myc in normal compared to tumour tissue (Supplementary file, Fig. **S1**)  Supplementary Information
Genes (25): CACNA1H CASP5 CDK7 CYP1A1 DHX36 FOXP4 GCA HACD3 LRRC1 LRRC73 MCM10 MOAP1 MOSMO NUP35 PAICS PEX6 PLEKHA2 SEPHS1 TBC1D15 TGFBR1 TTC21B UBE2A WNT8B ZDBF2 ZRANB3

Column: 41598_2023_38681_MOESM1_ESM.pdf-403-HSPA14
Caption: statistically significant increase of Myc in normal compared to tumour tissue (Supplementary file, Fig. **S1**)  Supplementary Information
Genes (21): ACTR3 ACVR1 ASNSD1 ATP1B4 BICRAL CALCRL CSGALNACT1 DCAF16 DDX1 EIF5A2 FZD5 HAT1 IBTK IRX2 LCE2D LPA RPP38 RSRC1 SLC43A1 SPIN3 UCHL5

Column: 41598_2023_38681_MOESM1_ESM.pdf-403-SNORD1C
Caption: statistically significant increase of Myc in normal compared to tumour tissue (Supplementary file, Fig. **S1**)  Supplementary Information
Genes (21): AP3M1 ARL5A ASAP1 B3GAT1 CWC22 DIMT1 DYNC1I2 FETUB GART GCC2 GDI2 GTF2H2C ICA1L MMADHC NFE2L2 NUDCD1 RAB3GAP1 RPS4Y1 WDSUB1 WIF1 ZNF207

Column: 41598_2023_38681_MOESM1_ESM.pdf-403-VEPH1
Caption: statistically significant increase of Myc in normal compared to tumour tissue (Supplementary file, Fig. **S1**)  Supplementary Information
Genes (25): ACBD6 ANKRD16 ASIC1 BEND7 DDX18 DIPK1B DIRAS1 GOLGA7 MEA1 NUP98 PCDHGB3 PNPT1 PPP4R4 R3HDM1 RCL1 RNF41 RRP36 SLC39A10 TRIML2 TRMT61B TTC17 TTLL6 USP6NL UTP20 ZFAND3

Column: 41598_2023_38681_MOESM1_ESM.pdf-403-TARS
Caption: statistically significant increase of Myc in normal compared to tumour tissue (Supplementary file, Fig. **S1**)  Supplementary Information
Genes (24): ABRAXAS2 ATIC CALCOCO2 CHRM3 DDX3Y GABRB3 GPATCH2 HEATR1 MAP3K15 NOC3L PLCB4 PLS3 PPP2R2A PRKAG1 RGS11 RNASE12 SP3 SYT4 TADA1 TCHH TM2D2 UBE2D1 UTP14A ZC3H12C

Column: 41598_2023_38681_MOESM1_ESM.pdf-403-KLHL23
Caption: statistically significant increase of Myc in normal compared to tumour tissue (Supplementary file, Fig. **S1**)  Supplementary Information
Genes (25): ANAPC1 APIP CCNB1IP1 COL4A4 DOCK1 EEF1A1 EIF3A FNDC8 GLO1 GLRX3 GTF2H1 ICAM5 KCTD15 MAP4K3 METAP2 MRPL30 NLGN4Y PRPF40A RGPD8 SPAG16 TMEM151B TMEM182 TMEM63B UBLCP1 WT1

Column: 41598_2023_38681_MOESM1_ESM.pdf-403-MIPOL1
Caption: statistically significant increase of Myc in normal compared to tumour tissue (Supplementary file, Fig. **S1**)  Supplementary Information
Genes (23): ABI2 COL21A1 CUL7 CYP7A1 DCAF12L2 FAM216A FAM86B2 FRMD4A GCFC2 GDF6 HDLBP HNRNPF IL36B KLK2 MARS2 OLA1 PNO1 PPAT PTCHD4 SLC7A13 UBA2 USP47 WDR35

Column: 41598_2023_38681_MOESM1_ESM.pdf-403-PROX2
Caption: statistically significant increase of Myc in normal compared to tumour tissue (Supplementary file, Fig. **S1**)  Supplementary Information
Genes (24): ABCC10 AMMECR1L ANKRD40 AZIN1 CCM2L CENPQ CILK1 DLX1 FGF8 FRMPD4 HYCC1 INTS7 LANCL1 PABPC3 PHYH PPRC1 SLC25A12 TDRD6 THAP1 TLK2 TMEM14A TNFRSF21 TRERF1 TSNAX

Column: 41598_2023_38681_MOESM1_ESM.pdf-404-PPP2R5C
Caption: statistically significant increase of Myc in normal compared to tumour tissue (Supplementary file, Fig. **S1**)  Supplementary Information
Genes (25): AJUBA BRIP1 CCDC33 CCNJ CPSF6 DNAJC24 GGNBP2 GNG10 HECTD2 HOXD10 IFITM5 IL7 LRRC4C MANEAL MATN2 OR5V1 PROX1 RBM41 SIMC1 SNX16 TRAM1L1 TSLIG2 TXLNG XRCC5 ZNF716

Column: 41598_2023_38681_MOESM1_ESM.pdf-404-UTP18
Caption: statistically significant increase of Myc in normal compared to tumour tissue (Supplementary file, Fig. **S1**)  Supplementary Information
Genes (25): API5 ARMCX5 BRD4 CAPRIN1 CSTF2T DUSP12 GORASP2 GPR161 KRT32 MAP3K20 MPP3 PSG1 RABGGTB RCAN2 RRAGB RSL1D1 SCN8A SLC25A25 SMPX SRF SUMO1 TBC1D22B UBXN4 UGT1A7 URI1

Column: 41598_2023_38681_MOESM1_ESM.pdf-404-ARG2
Caption: statistically significant increase of Myc in normal compared to tumour tissue (Supplementary file, Fig. **S1**)  Supplementary Information
Genes (25): ACP1 CCT4 CHML DEGS1 EIF2S1 EPC2 FAM204A IMP4 JADE3 KRTAP4-12 LIN7A MELK MYO1E NEXMIF NVL PPP1R3C SEC23IP SLC39A14 ST3GAL5 TASOR2 TOM1L1 TSG101 USP17L2 USP28 WDR33

Column: 41598_2023_38681_MOESM1_ESM.pdf-404-KRTAP5-2
Caption: statistically significant increase of Myc in normal compared to tumour tissue (Supplementary file, Fig. **S1**)  Supplementary Information
Genes (25): AAMP ATF2 C1D C20orf204 CASP7 CIAO1 FAM117B FLRT1 FNTA GAGE2B GTPBP4 ITPKA IVNS1ABP LHX6 RANBP2 RGPD3 RXYLT1 SDCBP SMC3 SOX8 TAF1A TGFBRAP1 TSEN15 UBE2V2 UXS1

Column: 41598_2023_38681_MOESM1_ESM.pdf-404-WDR67
Caption: statistically significant increase of Myc in normal compared to tumour tissue (Supplementary file, Fig. **S1**)  Supplementary Information
Genes (22): ADORA2B ALG13 CAPSL CNOT11 CYP26A1 EIF2AK4 ESM1 ETF1 GIGYF2 ITM2A LDB1 METAP1D MORF4L2 OARD1 OGT PKNOX1 SENP2 TERF1 TMEM217 TYW5 XK YEATS4

Column: 41598_2023_38681_MOESM1_ESM.pdf-404-NPY
Caption: statistically significant increase of Myc in normal compared to tumour tissue (Supplementary file, Fig. **S1**)  Supplementary Information
Genes (24): ACTR6 ATP5F1C BLOC1S2 CBS DNAJC25-GNG10 ELSPBP1 IFIT3 KRTAP6-3 LRCH2 NBPF14 NUP133 OR6C65 OTUD6B PIGC PIK3C2A PNMA1 PPP2R5A RETREG2 RGPD4 SIRT1 SMARCAL1 SNTB1 STAT1 ZDHHC13

Column: 41598_2023_38681_MOESM1_ESM.pdf-404-C1orf27
Caption: statistically significant increase of Myc in normal compared to tumour tissue (Supplementary file, Fig. **S1**)  Supplementary Information
Genes (22): ARID3A BUB1 BYSL CAMSAP2 CES4A CNNM4 GPR27 HCRTR2 IRX1 KHSRP KLRC1 MIA3 MOB4 MRPS18A OSGEPL1 POTED PUS7 RPS4Y2 SIM2 SMC6 TCFL5 TRIM59

Column: 41598_2023_38681_MOESM1_ESM.pdf-404-C15orf41
Caption: statistically significant increase of Myc in normal compared to tumour tissue (Supplementary file, Fig. **S1**)  Supplementary Information
Genes (25): ANKAR BUB3 BZW1 C2orf69 C5 CNOT7 EDDM3A EIF3J FAM78B GLS NAP1L1 OR5B12 PGBD3 PLA2R1 POGK PRKAR2B PRKRA STARD7 STK26 TOPBP1 WWP1 ZC3H11D ZNG1B ZRANB1 ZSWIM2

Column: 41598_2023_38681_MOESM1_ESM.pdf-404-UPF2
Caption: statistically significant increase of Myc in normal compared to tumour tissue (Supplementary file, Fig. **S1**)  Supplementary Information
Genes (24): ANKRD13B ARL14EP BCCIP BMS1 DCLRE1A FRS3 GRAMD1A HACD4 KATNA1 KCNQ5 MCPH1 MORC4 PLPPR1 PPIG RAB27A RAB3GAP2 RGS5 RRP15 SNAP47 TAF9B TBCC TUBGCP4 UNCX ZFY

Column: 41598_2023_38681_MOESM1_ESM.pdf-404-GABRA5
Caption: statistically significant increase of Myc in normal compared to tumour tissue (Supplementary file, Fig. **S1**)  Supplementary Information
Genes (24): ADCY3 CCDC138 DCAF17 FASTKD1 IL12A INSIG2 JAM3 KCNK13 KLK3 LSM14A MAK16 MCM6 NMD3 P2RX6 RPS3A RPS6KC1 RYR2 SSB TFB2M TFEB TMEM131 TRIM58 TWIST2 VPS37A

Column: 41598_2023_38681_MOESM1_ESM.pdf-405-IRAK1BP1
Caption: statistically significant increase of Myc in normal compared to tumour tissue (Supplementary file, Fig. **S1**)  Supplementary Information
Genes (22): BPI DIAPH2 FKTN GABRR2 HOXD8 INTS6L ITIH2 KRT35 KRT85 LMAN2L OR52M1 PGAM5 PIGW POGLUT2 PRTG PTK7 RFLNB RNF139 SAP130 TMEM38A TRIM37 ZNF280C

Column: 41598_2023_38681_MOESM1_ESM.pdf-405-PLD6
Caption: statistically significant increase of Myc in normal compared to tumour tissue (Supplementary file, Fig. **S1**)  Supplementary Information
Genes (24): CCDC121 CHURC1 FAM184A GPX8 KRTAP20-2 LRFN2 MSH6 NIPA1 NLRP4 NTAQ1 OR2W3 OR5H2 PRAG1 PRR5L RGPD6 SAYSD1 SCRN3 SIGMAR1 SMN1 SPINK6 TLK1 TTC27 YY1 ZNF479

Column: 41598_2023_38681_MOESM1_ESM.pdf-405-CKM
Caption: statistically significant increase of Myc in normal compared to tumour tissue (Supplementary file, Fig. **S1**)  Supplementary Information
Genes (22): CCT2 CUL9 DCUN1D5 DNA2 DNAJC27 GSX2 KRT38 MC3R MICU3 MRPL42 MRPS35 OPA1 OR7G3 PAIP1 RRM1 SEMA6D SENP1 SLC16A9 STIM1 TGS1 UAP1 VPS54

Column: 41598_2023_38681_MOESM1_ESM.pdf-405-USP13
Caption: statistically significant increase of Myc in normal compared to tumour tissue (Supplementary file, Fig. **S1**)  Supplementary Information
Genes (24): BRSK2 DDX52 ERCC6 GPR20 KCNK12 KCTD18 LRAT MAGEB18 NAT10 NPM1 NR5A2 OR4A16 OR8K5 PARP2 PCM1 PLEKHA3 REPS1 SCML2 SLC23A2 SLC25A53 SPOPL TMPRSS15 TOR1AIP1 USP16

Column: 41598_2023_38681_MOESM1_ESM.pdf-405-TMEM74
Caption: statistically significant increase of Myc in normal compared to tumour tissue (Supplementary file, Fig. **S1**)  Supplementary Information
Genes (24): ALS2 APOC3 ARMC1 ATP6V1C1 CHAC2 DCTN6 DNM1L DNMT1 FERRY3 GPATCH1 GUCA1B INPP4A KLRC3 LIN52 MYBBP1A NFYB PEX19 PMAIP1 PRM1 RNASE9 RTL9 TEX19 TRIM3 UMPS

Column: 41598_2023_38681_MOESM1_ESM.pdf-405-EIF4G2
Caption: statistically significant increase of Myc in normal compared to tumour tissue (Supplementary file, Fig. **S1**)  Supplementary Information
Genes (24): AASDHPPT ACCSL COCH DAGLA EEF1AKMT2 EIF2A ELP1 FBXO9 GOLT1A GRIN2A HLCS IGFL4 LYSMD1 MOCS1 MRPS9 OAT PGAP1 PSG11 RAD50 RCOR3 SLC33A1 TAS2R3 TRAPPC13 USP32

Column: 41598_2023_38681_MOESM1_ESM.pdf-405-SELV
Caption: statistically significant increase of Myc in normal compared to tumour tissue (Supplementary file, Fig. **S1**)  Supplementary Information
Genes (25): AHCTF1 CKAP2L CNOT9 DDX21 EIF3C ESF1 EYA4 FLVCR1 FOXA2 GINM1 HNRNPLL LRR1 OPTN PANK1 PIP4P2 RB1CC1 RNF115 SEMA6B SHOX2 SLC25A30 SP9 SPZ1 SRFBP1 THOC2 TRAF5

Column: 41598_2023_38681_MOESM1_ESM.pdf-405-ODZ2
Caption: statistically significant increase of Myc in normal compared to tumour tissue (Supplementary file, Fig. **S1**)  Supplementary Information
Genes (24): ADAMTS15 C10orf67 CDX4 CIPC COLGALT2 FOLR3 MCMDC2 MID2 OR51E2 PABPC1 PARPBP PGC PHGDH POLR3C POLR3D RBM7 SRP72 STEEP1 TIMM10B TMEM95 UNC5CL VSX1 ZCCHC7 ZNF333

Column: 41598_2023_38681_MOESM1_ESM.pdf-405-OR5B2
Caption: statistically significant increase of Myc in normal compared to tumour tissue (Supplementary file, Fig. **S1**)  Supplementary Information
Genes (24): ADAMTS8 C1orf105 CAMLG CDC73 DCAF10 DCAF6 DDIAS DDX42 GALR1 GNPNAT1 GPR63 ISM2 MDGA1 NONO OR5AN1 R3HDML RPAP1 SF3B1 SHOC2 SLC4A1AP SNRNP27 TCEAL1 TXNDC9 VGLL2

Column: 41598_2023_38681_MOESM1_ESM.pdf-405-FAM171A2
Caption: statistically significant increase of Myc in normal compared to tumour tissue (Supplementary file, Fig. **S1**)  Supplementary Information
Genes (23): ABTB2 ANKRD27 CARS1 CXorf51A DNAAF5 FOXD1 GPATCH4 HPRT1 KL OR4C11 PAPPA2 PCDHAC2 PLEKHM3 RGS9BP SLC4A5 SSMEM1 TMEM237 TOR1A TRAK2 TSN XRCC2 ZNF679 ZNF792

Column: 41598_2023_38681_MOESM1_ESM.pdf-406-Unnamed_0
Caption: statistically significant increase of Myc in normal compared to tumour tissue (Supplementary file, Fig. **S1**)  Supplementary Information
Genes (9): ANKIB1 ATP1B4 CC2D2B CENPQ GON7 KLHL23 PCGF6 SLC25A27 TJAP1

Column: 41598_2023_38681_MOESM1_ESM.pdf-406-FANCM
Caption: statistically significant increase of Myc in normal compared to tumour tissue (Supplementary file, Fig. **S1**)  Supplementary Information
Genes (22): BCOR CAPZA2 CHM CMKLR2 CPNE6 GNMT HOXA11 IZUMO1 KCNH3 MAD2L1BP MED20 MIPOL1 PALM2AKAP2 PEX5 PLAC1 RPS4Y1 STARD4 TIAL1 TSR1 TYRP1 UBE2G1 UNC50

Column: 41598_2023_38681_MOESM1_ESM.pdf-406-LRRC39
Caption: statistically significant increase of Myc in normal compared to tumour tissue (Supplementary file, Fig. **S1**)  Supplementary Information
Genes (23): CNNM2 COX11 FNDC8 HSPB3 HTR3A KIF6 KIN LIN9 MAGEC2 MAGED4B MTHFD1L NIF3L1 PHOSPHO2 PPP2R5D PRICKLE4 PROX2 RABGAP1 RAI14 SMG8 SPC24 SRPK1 TCHH YWHAQ

Column: 41598_2023_38681_MOESM1_ESM.pdf-406-MC5R
Caption: statistically significant increase of Myc in normal compared to tumour tissue (Supplementary file, Fig. **S1**)  Supplementary Information
Genes (23): AARS2 ATF6 BEAN1 C3orf52 CCM2L CDC123 CDH17 CYP39A1 FEZ2 FGFR1OP2 GAPDHS GTPBP2 IL38 KCNIP4 ORC2 PRIM1 PRPF18 RDH14 SMARCE1 TTC9C TUBA4B WNT3 ZNF181
